Paper: PMC12532687 (part 1 of 4)
Source: Rummagene, which extracts columns of genes from supplementary tables. Genes are given as human symbols even where the study used another organism, and not in the table's order.

Column: 41591_2025_3887_MOESM2_ESM.xlsx-Supplementary_Data_4-gene
Genes (36): AKTIP, ARHGAP19, C19orf84, CCDC174, ERICH1, FBXO28, GALT, HERPUD2, HLA-F, IGFLR1, IPO8, KANK2, KIAA0040, KLHL36, MLKL, MRPS10, MRTO4, MTRR, NUDT14, OSBPL11, PAPSS2, PES1, PITRM1, RPL22L1, RSRC2, SDR39U1, SNRNP48, STARD3NL, TAP2, TMEM140, TMEM150B, TRIM5, UPK3B, ZFAND2A, ZNF587, ZNF592

Column: 41591_2025_3887_MOESM2_ESM.xlsx-Supplementary_Data_4-GeneSymbol
Genes (34): AKTIP, ARHGAP19, CCDC174, ERICH1, FBXO28, GALT, HERPUD2, HLA-F, IGFLR1, IPO8, KANK2, KIAA0040, KLHL36, MLKL, MRPS10, MRTO4, MTRR, NUDT14, OSBPL11, PAPSS2, PITRM1, RPL22L1, RSRC2, SDR39U1, SNRNP48, STARD3NL, TAP2, TMEM140, TMEM150B, TRIM5, UPK3B, ZFAND2A, ZNF587, ZNF592

Column: 41591_2025_3887_MOESM2_ESM.xlsx-Supplementary_Data_6-feature
Genes (668): AACS, ABCG1, ABHD14B, ACAA1, ACAD8, ACIN1, ACP4, ADAM10, ADD1, ADNP, ADPGK, ADPRS, ADRB3, AFF4, AGPS, AIRIM, AJAP1, AKAP8, AKT2, ALDH3B2, ALKBH8, ANAPC2, ANGPTL3, ANKRD12, ANKRD13C, ANKRD26, ANO6, AP1B1, AP3D1, APOL6, APRT, ARF1, ARFGEF2, ARHGAP17, ARHGDIB, ARHGEF1, ARID4A, ARID4B, ARL4C, ARMC10, ARMC6, ARRB2, ARTN, ASB7, ASH1L, ASIC4, ASXL2, ASXL3, ATAD2B, ATF6B, ATF7IP2, ATG5, ATP5MC2, AVL9, AXIN1, B2M, B4GALT7, BABAM2, BAZ2A, BBX, BCL3, BCLAF1, BLM, BLMH, BLTP2, BMAL1, BMP2, BPIFA3, BRAF, BRAP, BRD4, BRF1, BRMS1, BSCL2, CAB39, CAMLG, CAPN7, CAPZA1, CARD19, CARNMT1, CASP2, CBFA2T2, CBL, CCDC12, CCDC40, CCNG1, CCNT1, CCT2, CD14, CD164, CD164L2, CD46, CD55, CD69, CDC23, CDC42, CDC42BPA, CDC42SE2, CDC5L, CDH1, CDK12, CDK17, CDS2, CELF2, CEND1, CFAP46, CFAP74, CHP2, CHTOP, CIMAP1D, CIZ1, CLK2, CMIP, CMTM3, CMTM6, CNOT11, CNTNAP2, COLGALT1, COMMD6, COPS4, COPS7A, COPZ1, CORO7, COX7A2, COX7C, CPEB3, CSGALNACT1, CTIF, CTNND2, CUL2, CUL5, CXCL6, CYTH1, DAB2, DCAF1, DDX39B, DDX5, DDX55, DDX6, DEDD2, DEK, DENND1C, DENND5A, DESI1, DGKA, DHODH, DHX9, DIS3, DIXDC1, DLD, DNAJB2, DNAJB6, EAPP, ECHDC1, ECPAS, EDIL3, EED, EEF1B2, EFEMP1, EGLN1, EHD3, EHMT2, EIF1, EIF2A, EIF3B, EIF3E, EIF3G, EIF3L, EIF4A1, EIF4H, EMC1, EME1, EML6, EMP1, ENGASE, ENY2, EPHA5, EPN1, ERBB4, ERGIC1, ERLEC1, ESPNL, ETNK1, ETV1, EXT1, FADD, FAR1, FARP2, FBXL12, FBXO34, FBXO38, FBXW4, FGFR1OP2, FGGY, FIG4, FKBP5, FNIP1, FOXK1, FOXO3, FPGS, FRMD4B, FRMD8, FRS2, FTO, FUS, FXR1, FYB1, FYCO1, G3BP2, GALNT11, GALNT2, GFM2, GFRA1, GGA1, GGNBP2, GLRX2, GLYR1, GMFG, GMIP, GNPTG, GPCPD1, GPR39, GPRIN3, GRB2, GRHL3, GRIK4, GSTA1, GUCD1, GUCY1B1, H2AC16, H4C1, HAUS2, HAUS5, HCLS1, HEATR1, HECTD1, HECTD4, HERC2, HERC4, HIF1AN, HIGD2A, HIP1R, HLF, HNRNPH1, HNRNPH3, HNRNPM, HOOK3, HOXA10, HOXA3, HS3ST3A1, HSPA1L, HSPBAP1, HYAL1, IARS1, IDH3A, IER3, IFT46, IGLON5, IL6R, ILF3, INO80, INO80D, INO80E, INTS12, IPO5, IQGAP2, IST1, ITFG2, JAK1, KAT2B, KAT6A, KAT7, KBTBD3, KCMF1, KCNIP4, KCNV2, KDELR1, KDM3B, KIAA0040, KIAA1217, KIF18B, KIF5B, KLHDC10, KLHL27, KMT2A, KMT2E, KPNA4, KRAS, KRR1, LAMA1, LAPTM5, LENG8, LIMCH1, LMO4, LNPEP, LPAR2, LRBA, LRIG1, LRPPRC, LRRC37B, LRRC59, LSM10, LSM14B, MAD1L1, MAD2L1BP, MAL2, MAN1B1, MAN2A1, MAP3K2, MAP4K2, MAP4K5, MAP7D1, MAPK14, MAPK6, MARK3, MATN1, MBNL1, MDN1, MDP1, MESD, MEX3C, MIA3, MIEF1, MIER1, MINK1, MLLT1, MMP2, MOB1A, MORC3, MPC1, MPDZ, MRI1, MSL1, MSL2, MSMO1, MT2A, MTF1, MYBBP1A, MYO9B, MYOZ3, MYRIP, N4BP1, N4BP2, NABP1, NACA, NACC2, NAE1, NCK1, NCOR1, NDE1, NDRG4, NDUFB4, NEBL, NEDD9, NFIC, NFIL3, NFKBIB, NGLY1, NHERF1, NHLRC2, NIPSNAP2, NKX6-2, NLK, NMNAT3, NOTCH4, NR2C2, NUB1, NUBP2, NUDT4, NUMB, NUP153, NUP43, OGFOD1, ORMDL1, OSMR, OXCT1, PAFAH1B2, PALLD, PAN3, PARS2, PBLD, PCDHAC2, PDLIM7, PDP1, PEX16, PFDN6, PGM2L1, PHACTR2, PHF1, PHF19, PI4K2A, PIK3C2B, PILRB, PIP4K2B, PKD1L1, PLEKHB2, PLEKHF2, PLPPR2, PNISR, POGZ, POLDIP3, POLR2A, POLR2B, POLR2G, POLR3E, POU2F1, PPM1B, PPM1H, PPME1, PPP1R2, PPP1R3B, PPP1R3C, PPP2CA, PPP2R5E, PPP4R3B, PREX1, PRKAB2, PRKAR2A, PRKDC, PRP4K, PRPF8, PRR5, PRRC2C, PSMA1, PSMB8, PSMC2, PSMD2, PSMD3, PSMD5, PSMD9, PTK2B, PTPA, PUF60, PUM2, PUM3, PXN, QPCTL, RAB1A, RABEP1, RAD23B, RAD51D, RALBP1, RANBP6, RASAL1, RASAL3, RASGRF1, RASGRP2, RASSF2, RBAK, RBBP4, RBFOX3, RBM39, RELA, REST, RHEB, RIMS4, RING1, RIOX1, RMC1, RNF126, RNF135, RNF175, RNF213, RNF6, RNPS1, RPL11, RPL13, RPL36AL, RPL4, RPL5, RPL7A, RPLP1, RPP30, RPS2, RPS27A, RPS3A, RRP1B, RTN3, RTRAF, RYK, SAP30L, SDCCAG8, SDF4, SEC23A, SEC24C, SEC31A, SEC63, SELENOT, SEMA3C, SEMA6D, SETD1A, SETD2, SETMAR, SF3B3, SF3B4, SF3B5, SFT2D2, SHKBP1, SHOC2, SKAP1, SLC12A2, SLC25A36, SLC2A14, SLC30A7, SLC7A6, SLK, SMARCA5, SMCR8, SMPD4, SMTNL2, SMYD3, SNCA, SNRPA1, SNRPF, SNRPG, SNW1, SNX13, SP3, SPEN, SPIDR, SPTAN1, SPTLC1, SRPK2, SRRM2, STAU1, STK10, STK33, STX12, STXBP1, STXBP2, SUGP1, SVIP, SZRD1, TADA3, TAL1, TASOR, TBC1D14, TBC1D9, TBCC, TBK1, TBL1XR1, TCAIM, TCHP, TCP1, TENM4, TENT2, TENT4A, TET2, TFPI, TGFB1, TGIF1, THRB, THTPA, THUMPD1, THUMPD3, TK2, TMC6, TMEM132A, TMEM167B, TMEM222, TMEM63A, TMOD2, TNKS2, TNRC6B, TOE1, TOMM20, TOP2B, TOPBP1, TOX4, TP53BP1, TPD52L2, TPST2, TPT1, TPX2, TRA2A, TRA2B, TRAF3, TRAPPC11, TRERF1, TRIM41, TRMT6, TRNT1, TRPS1, TSC2, TSPAN17, TTBK2, TTC14, TTC17, TTF1, TTLL11, TTLL5, TUT1, TWF1, TWF2, TXNDC5, UBA2, UBA3, UBAC1, UBE2QL1, UBE3C, UBFD1, UBQLN1, UBR1, UBXN1, UNC13D, USP21, USP36, USP44, USP6NL, USP8, UTP15, VASN, VIM, VPS18, VPS25, VPS54, VWA1, VWDE, WAPL, WDR1, WDR33, WDR43, WDR6, WDR77, WDR82, WDR90, WNT6, WRAP73, WWC1, XBP1, XPO1, XPO5, XRCC2, XRCC5, XRN2, YARS1, YEATS2, YIPF5, YTHDF3, YY1AP1, ZBTB20, ZBTB37, ZBTB38, ZBTB4, ZBTB48, ZC3H18, ZC3H7A, ZDHHC17, ZDHHC24, ZFP28, ZFP91, ZMYM6, ZNF114, ZNF250, ZNF263, ZNF266, ZNF384, ZNF471, ZNF532, ZNF598, ZNF616, ZNF655, ZNF827, ZNF830, ZNF875, ZNRF1, ZXDC, ZZEF1

Column: 41591_2025_3887_MOESM2_ESM.xlsx-Supplementary_Data_7-feature
Genes (630): AADACL2, ABCA1, ABHD2, ABHD5, ACSL1, ADAM9, ADAP1, ADGRA2, ADGRE2, ADGRE3, ADGRG3, ADGRV1, ADM, ADORA2A, AHRR, AKAP13, AKAP7, ALOX5AP, ALPL, AMPD2, ANK3, ANKLE2, ANKRD22, ANPEP, ANXA3, AP5B1, APOBEC3A, APOBEC4, APP, AQP9, ARAP3, AREG, ARG1, ARHGAP35, ARHGEF19, ARHGEF40, ARID1B, ARID5B, ARSB, ASCL4, ATG10, ATG7, ATOSB, ATP11A, ATP6V0D1, ATP9B, ATXN7L1, AZU1, B3GNT5, B4GALT5, BASP1, BATF2, BCAT1, BCL2A1, BCL2L15, BCL3, BCL6, BEST1, BID, BLM, BLVRA, BMAL1, BPI, BRI3, BTNL8, C3AR1, C5AR1, C5AR2, C9, CA4, CACNA1E, CAMP, CARD11, CARD19, CCL3, CCNJL, CCR1, CD14, CD177, CD300E, CD300LB, CD300LF, CD59, CD63, CD82, CD93, CDA, CDC42EP3, CDH23, CDK6, CDKN1A, CEACAM1, CEACAM18, CEACAM3, CEACAM4, CEACAM8, CEBPB, CEBPD, CEP70, CEP85, CEP85L, CFAP45, CHI3L1, CHST15, CHSY1, CHUK, CKAP4, CKB, CLEC4D, CLEC4E, CLEC6A, CLEC7A, CLTCL1, CLYBL, CMTM2, CNKSR3, CNTNAP3, COLEC10, CPD, CPPED1, CR1, CREB5, CRIM1, CRISPLD2, CRY2, CSF2RB, CSF3R, CSGALNACT1, CSGALNACT2, CSPP1, CTDP1, CTSB, CWC27, CXCL1, CXCL10, CXCL11, CXCL16, CXCL8, CXCL9, CXCR1, CXCR2, CYP19A1, CYP1B1, CYP4F3, CYSTM1, CYTH3, DDIT4, DENND3, DGAT2, DHX34, DIPK1A, DOCK4, DOCK5, DOK3, DPF3, DROSHA, DSC2, DSE, DUSP14, DYSF, ECE1, ECHDC3, EGR3, ELL, ELL2, ENO3, ENOSF1, EPHB1, ERICH1, ESPNL, ETS2, F2RL1, FBN1, FBN2, FBXO38, FCAR, FCGR1A, FCGR2A, FCGR3B, FCN1, FCRL1, FCRL3, FFAR2, FGL1, FLVCR2, FOS, FOXK1, FOXN3, FOXO3, FPR1, FPR2, FRAT2, FTH1, G0S2, GAB2, GADD45B, GADD45G, GADL1, GALNT18, GASK1A, GCA, GFI1, GGTA1, GIMAP1, GIMAP4, GJB6, GLT1D1, GLUL, GNA15, GPAT3, GPR84, GRINA, H1-2, H2BC4, HADH, HAL, HBA1, HBA2, HBB, HBEGF, HCAR2, HCAR3, HCK, HDAC4, HFE, HGF, HHLA2, HIC1, HIF1A, HIVEP3, HK2, HLX, HMOX1, HP, HPCAL1, HRH2, HSPA6, HTR2A, IBA57, ICAM1, IER3, IER5, IFI30, IFIT1, IFIT2, IFIT3, IFITM10, IFITM2, IFITM3, IFNG, IFNGR1, IFNGR2, IL10, IL12RB2, IL15, IL1B, IL1R1, IL1R2, IL1RAP, IL1RN, IL22, IL6, ILRUN, IMMP2L, INHBB, INKA2, IRAG1, ITGAX, JAK1, JAZF1, JDP2, JUNB, KALRN, KAZN, KCNE1, KCNJ15, KCNJ2, KCNK13, KDM6B, KIF13A, KIF6, KLF13, KLF2, KLF4, KLRK1, KREMEN1, KRT19, KRT23, KY, LAMB3, LAT2, LILRA2, LILRA5, LILRA6, LILRB3, LIN7A, LITAF, LMNB1, LMTK1, LOC400499, LPCAT2, LPP, LRG1, LRRC25, LRRC4, LRRC8B, LRRK2, LTF, LY96, LYN, MAEA, MAFB, MAML2, MANSC1, MAP1LC3A, MAP3K8, MARCHF3, MARCKS, MBOAT2, MBOAT7, MCEMP1, MDGA1, MEFV, MERTK, METTL8, MGAM, MGAM2, MIB1, MME, MMP1, MMP10, MMP25, MMP7, MMP8, MMP9, MNDA, MPO, MS4A3, MSLN, MSRB1, MTHFS, MUCL3, MXD1, MYBPC3, NAMPT, NCF1, NCF2, NCF4, NECAB2, NECTIN2, NFAM1, NFATC1, NFE2, NFE2L3, NFIL3, NFKBIA, NIBAN1, NIBAN2, NINJ1, NISCH, NLRP3, NLRP6, NME3, NOD2, NOP10, NPM1, NSUN7, NUAK2, NUMB, OASL, OBSCN, OLR1, OPTN, OR2B11, ORM1, OSBPL1A, OSM, P2RX1, P2RY13, P2RY2, PACSIN2, PADI2, PADI4, PAG1, PALM2AKAP2, PANX2, PAX5, PCDH7, PCDH9, PCED1B, PDE4B, PDLIM7, PDP2, PFKFB3, PFKFB4, PGD, PGLYRP1, PGS1, PHACTR1, PHC2, PHLPP1, PHOSPHO1, PI3, PIGU, PILRA, PKD2, PLAU, PLAUR, PLB1, PLBD1, PLEC, PLEK, PLEKHO2, PLIN3, PLIN4, PLIN5, PLK3, PLK5, PLPPR2, PLSCR1, PLXDC2, POLE, PPCDC, PPIF, PPP1R18, PPP1R3B, PPP2R3A, PPP2R5E, PPT2, PRG2, PRIMPOL, PRKCA, PRMT2IP, PROK2, PRR5, PRRG4, PRTN3, PTAFR, PTGES, PTGS2, PTK2B, PTPRE, PTPRS, PYGL, QPCT, RAB20, RAB27A, RAB3D, RAD51B, RALB, RAP1GAP, RAPGEF1, RARA, RASGRP4, RASL11B, RASSF2, RBM47, RBMS3, REG1B, REG3A, RELT, RETN, RFX2, RGS10, RGS2, RILPL2, RIT1, RNF144B, RNF169, RNF19B, RNF217, RNF220, RNF24, ROPN1L, RPH3AL, RPTOR, RTN3, RUNX3, S100A11, S100A12, S100A8, S100A9, S100P, S1PR3, SAMSN1, SBNO2, SCAPER, SCARF1, SCRN1, SDC2, SEC14L1, SECTM1, SELL, SEMA3C, SEMA6B, SENP6, SERINC5, SERPINA1, SERPING1, SESN2, SFN, SGPL1, SH2B2, SH2D4A, SH3D19, SIAH3, SIGLEC14, SIPA1, SIPA1L2, SIRPA, SIRPB1, SKAP1, SKIL, SKP2, SLC11A1, SLC12A4, SLC13A3, SLC15A3, SLC16A3, SLC19A1, SLC22A4, SLC23A2, SLC25A37, SLC26A8, SLC2A3, SLC2A9, SLC43A2, SLC45A4, SLC5A4, SLC6A6, SLC7A6, SLCO3A1, SLPI, SLX4IP, SMYD3, SNCA, SNED1, SNX18, SNX29, SOCS3, SPHK1, SPI1, SPRED2, SRGN, SSH3, STEAP4, STX11, STX3, SYN3, SYNE1, SYNGAP1, SYNPO2, TBC1D1, TCL1A, TENM4, TFDP1, TGFA, TGM2, TGM3, THBD, THBS1, THEMIS2, THSD7A, TIMP2, TLE3, TLR1, TLR2, TLR4, TLR6, TM4SF1, TMCC3, TMEM207, TMEM229B, TMEM87B, TNFAIP2, TNFAIP6, TNFRSF10C, TNFRSF12A, TNFRSF1A, TNFSF10, TNFSF13B, TNFSF15, TNIP3, TNNI2, TOX, TPD52L2, TREM1, TREML2, TREML4, TRIB1, TRIM10, TRIM61, TRMT6, TRPM6, TRPS1, TSEN34, TSPAN14, TTC7B, UBE2D1, UBTD1, UCKL1, UPP1, USP10, VASP, VDR, VEGFA, VMP1, VNN1, VNN2, VOPP1, VSIG4, VSIR, WDFY3, WDR64, WFDC2, XKR8, XKR9, XYLT1, ZBED11, ZBTB20, ZBTB38, ZCCHC24, ZDHHC18, ZFP36, ZNF292, ZNF418, ZNF423, ZNF532, ZNF667, ZNF787

Column: 41591_2025_3887_MOESM2_ESM.xlsx-Supplementary_Data_8-feature
Genes (496): AADACL2, ABCG1, ABLIM1, ABTB1, ACSL1, ACSS3, ACTN1, ADAM8, ADAP2, ADARB2, ADGRA2, ADGRE1, ADGRE3, ADGRG3, ADORA2A, AGER, AGTR1, AIF1, AIMP2, AKAP11, AKAP13, AKAP7, ALDH1A1, ALDH2, ALPL, AMPD2, ANGPT1, ANK3, ANO5, ANXA1, ANXA2, ANXA5, AOC2, AOC3, APOBEC4, AQP9, ARAP3, ARHGAP15, ARHGAP24, ARID1B, ARID3A, ARPIN, ARSB, ASPRV1, ATG2A, ATG4C, ATP5MC2, ATP7B, ATP9B, ATXN7L1, BABAM2, BAIAP3, BASP1, BBS7, BCL11A, BCL2, BCL2A1, BDNF, BLM, BPI, BTBD19, BTNL8, C10orf88, C1QA, C1QB, C6orf132, CA4, CACNA1E, CACNA1I, CAST, CBR1, CBX6, CC2D2B, CCDC112, CCDC149, CCDC178, CCL11, CCN2, CCN3, CCNJL, CCR7, CD163, CD300E, CD33, CD36, CD86, CDK6, CDKN1C, CEACAM3, CEP85L, CES1, CFAP45, CFAP92, CFD, CFLAR, CHI3L1, CHPT1, CHUK, CIDEA, CLEC12A, CLEC17A, CLEC1B, CLEC4C, CLYBL, CMPK2, CMTM2, CNTLN, CNTNAP3, CNTNAP3C, COA1, COL18A1, CPED1, CPT1A, CPVL, CREG1, CSF3R, CSGALNACT1, CSTA, CTSS, CTSZ, CXCL1, CXCL10, CXCL8, CXCR1, CXCR2, CYBRD1, CYP1B1, CYP4F3, DAAM2, DAGLB, DAPK2, DBI, DBX2, DCPS, DGAT2, DHX34, DIP2C, DMXL2, DNAH17, DOCK8, DPEP3, DPF3, DPYSL2, DUSP6, EEIG1, EGF, ELAPOR1, ELL2, EME1, EMP1, EPHB1, EPHB4, EREG, ERFL, ETS1, EVI2B, EXOC4, FBXL13, FBXO38, FCER2, FCGR3A, FCGR3B, FCN1, FFAR2, FGFBP1, FGL2, FLT1, FLVCR2, FOLR2, FOS, FOSB, FOXF2, FOXK1, FPR1, FPR2, G0S2, GADL1, GAL3ST4, GASK1B, GDF2, GDPD4, GFI1, GGTA1, GJB6, GLRA3, GNA12, GNG11, GPC2, GPRC5C, GRAMD1A, GZMH, H2BC18, H2BC4, HAT1, HCAR2, HCAR3, HDIP1, HES5, HGF, HHEX, HLA-DPA1, HLA-DRA, HNMT, HRK, IARS1, ID3, IDH3A, IFITM2, IGF1R, IL18, IL1R1, IL1R2, IL1RN, IL21R, ILF2, INKA2, INTS1, IRS2, ITGB5, JAK1, JAZF1, KAZN, KCNE1, KCNE3, KCNJ15, KCNJ2, KCNK7, KCTD12, KDM6B, KIAA0319, KLF10, KLHDC10, KLK14, KREMEN1, KRT23, KY, KYNU, LAMA4, LDLRAD3, LGR6, LHX8, LIMK2, LINGO3, LIPA, LMO2, LMTK1, LOC400499, LPAR2, LPP, LRFN1, LRG1, LRP10, LRRC23, LRRC4, LRRC8B, LRWD1, LSM14B, LSP1, LY86, LYZ, LZTS3, MAD1L1, MAEA, MAGI2, MANSC1, MAP1LC3A, MAP3K20, MAP3K8, MAPK13, MARCHF1, MARCHF7, MARCO, MBOAT7, MBTD1, MCMDC2, MDGA1, MEGF6, MGAM, MGAM2, MGST1, MIB1, MIF4GD, MITF, MME, MMP25, MMP8, MMP9, MNMIP1, MOS, MPEG1, MRAS, MREG, MRPS28, MS4A14, MS4A3, MS4A6A, MS4A7, MSR1, MTHFD1, MTHFS, MXD1, MXRA8, MYCL, MYH10, MYH11, MYO1E, MYOF, N4BP3, NAGA, NAMPT, NECAB2, NFE2L3, NID1, NID2, NISCH, NLRP6, NOTCH1, NSUN7, NXNL1, NXPH3, OBSCN, OLR1, OSM, PAG1, PANX2, PARP8, PAX5, PCED1B, PDK4, PDLIM7, PEAK3, PEAR1, PEX5L, PGGHG, PHGDH, PHLPP1, PHOSPHO1, PI3, PIGU, PLA2G7, PLBD1, PLIN4, PLIN5, PLK3, PLPBP, PLXNB1, POTEF, PPL, PPP2R2D, PRIMPOL, PRKAR2B, PRKCA, PRLR, PROK2, PRR33, PRR7, PRRT1, PRSS27, PSD, PTGER2, PTGS2, PTK2B, PTPRJ, PYGM, R3HDM4, RAB13, RAB42, RAB43, RAP1GAP, RASA1, RASSF4, RBBP8, REM2, RERE, RGS10, RHOF, RHOU, RHPN1, RIN2, RNASE2, RNF135, RNF144B, RNF24, ROPN1L, RPTOR, RTN1, RUBCNL, RUNX3, S100P, S100Z, SALL1, SBNO2, SCARF1, SCPEP1, SDC4, SDK2, SENP6, SERINC5, SESN2, SETMAR, SFN, SGMS2, SGPL1, SH3RF3, SHBG, SHTN1, SIPA1, SKA3, SKAP1, SKP2, SLC16A3, SLC19A1, SLC22A1, SLC22A17, SLC24A4, SLC25A24, SLC25A37, SLC26A8, SLC30A1, SLC45A4, SLC5A4, SLC7A6, SLC7A7, SLC8A3, SLX4IP, SNX29, SOCS6, SORT1, SPEG, SPEN, SRRM2, SRSF5, SSH3, ST7, STAC3, STAT2, STEAP4, STK38L, SUMF2, SYCE3, SYNPO2L, TAPT1, TBC1D15, TCN2, TECPR2, TENT5A, TFB1M, TFDP1, TFEC, TGFA, TGFBI, TGM3, THBS1, THEMIS2, TMEM170B, TMEM229B, TMEM272, TNFAIP6, TNFRSF10C, TNFRSF13C, TNFSF14, TNIP3, TNNT3, TNS3, TPPP3, TPST1, TREM1, TREML2, TRIAP1, TRMT6, TRPC4AP, TRPS1, TSPO, TTC7B, UCKL1, UPB1, UPP1, USP10, USP6NL, VCAN, VEGFC, WDR49, WNK2, XPO6, XYLT1, YWHAQ, ZBED11, ZBTB20, ZDHHC18, ZFAND5, ZFAT, ZNF395, ZNF423, ZNF443, ZNF703, ZNF790

Column: 41591_2025_3887_MOESM2_ESM.xlsx-Supplementary_Data_9-feature
Genes (942): A1BG, AACS, ABCB10, ABHD16A, ABI1, ACBD3, ACP6, ACTA2, ACTG1, ACTR10, ACTR6, ACVRL1, ADA, ADAM19, ADD3, ADH5, ADNP, ADSS2, AGBL5, AGO4, AGT, AJUBA, AKAP12, AKR1B1, ALG5, ALYREF, ANAPC1, ANKRA2, ANKRD13D, ANKRD37, ANO9, ANXA5, ANXA7, AP1B1, AP5Z1, APLP2, APOL6, ARAP2, ARF4, ARF6, ARFGEF2, ARHGDIB, ARHGEF1, ARHGEF2, ARID1B, ARID4B, ARL15, ARL6IP5, ARMC5, ARMC8, ASXL2, ATAD1, ATF7, ATG101, ATG16L1, ATOSA, ATP10D, ATP11A, ATP13A1, ATP2A2, ATP5F1D, ATP6V1E1, ATXN1L, ATXN7L1, ATXN7L3, AVL9, B3GALT4, BABAM2, BAD, BAG5, BAG6, BAZ2A, BAZ2B, BCKDK, BCL2, BCL7B, BECN1, BIN2, BIRC6, BKGD, BLOC1S4, BLTP3B, BRAF, BRD10, BTAF1, BTF3L4, C1R, C1orf115, C2, C7, CACNG4, CADM1, CALB2, CALM1, CALR, CAMTA1, CAPNS1, CAPRIN2, CC2D2B, CCDC12, CCDC59, CCDC60, CCER1, CCN2, CCND2, CCNH, CCNL2, CCNY, CCT7, CCT8, CD164, CD2BP2, CD46, CD55, CD74, CD86, CD96, CDC42SE2, CDH15, CDK17, CDK5RAP1, CDR2, CDV3, CENPP, CEP104, CFI, CFLAR, CHAF1B, CHCHD7, CHD6, CHIC2, CHL1, CHMP1A, CHRNB1, CHTOP, CIC, CIITA, CIZ1, CLEC1B, CLINT1, CLPB, CLPX, CLTC, CLTCL1, CMTM7, CNOT3, CNOT4, CNOT9, COA1, COA5, COG3, COL23A1, COMMD10, COPG2, COPS4, COPS8, CPNE3, CRCP, CREB3L2, CREB5, CRLF1, CRTAP, CRTC1, CRTC3, CSK, CSNK1A1, CSNK2A1, CTDSPL2, CTSA, CTSL, CTSS, CUL5, CWC15, CYB5B, CYC1, CYFIP2, DAP, DAP3, DAPK1, DAXX, DBNDD2, DCAF17, DCAF5, DCUN1D1, DDA1, DDX23, DDX24, DDX52, DDX56, DELE1, DENND5A, DERL2, DGKI, DHODH, DHX29, DHX36, DHX9, DIXDC1, DLK1, DLL1, DNAH8, DNAJA2, DNAJB14, DNAJC8, DNM2, DOCK10, DPH7, DRAM2, DTWD1, DTX3L, DUS1L, DUSP1, DUSP19, DUSP29, DYNLL2, ECHDC1, EDC4, EEF1D, EEF2, EFCAB14, EFCAB7, EHMT1, EHMT2, EIF2B3, EIF4E2, EIF4G3, ELFN2, ELL3, ELOF1, ELOVL5, ELP1, EMC4, EML3, EMP1, ENTPD1, EP300, EPB41L2, ERBB4, ERCC2, ERCC3, ERICH3, ERICH5, ERO1A, EVI2A, EVI2B, EWSR1, EXOC2, EXOC4, EXT1, FAM117A, FAM221A, FAM3C, FAM76B, FARP2, FARSB, FASTKD4, FAT1, FBRS, FBXO22, FBXO5, FBXW11, FBXW5, FCMR, FDX1, FGFBP1, FHL2, FIBP, FKBP1A, FLRT1, FMNL1, FN1, FNTA, FOXJ3, FOXO1, FRS2, FXR2, FYN, GALNT11, GANAB, GAR1, GFI1, GFM2, GFRA1, GGT7, GLRX2, GLS, GMFG, GMPR2, GNAO1, GNB2, GNPDA1, GON4L, GPI, GPN1, GPR157, GRB2, GRHL3, GRID2IP, GRK2, GRPEL1, GSS, GTF3C2, GTF3C5, GTPBP8, GUK1, GYG1, H2AC16, H2AX, H4C1, H4C3, HACL2, HCST, HDAC1, HEATR3, HECTD4, HELZ, HENMT1, HERC1, HEXB, HINT2, HINT3, HIPK3, HLA-DRA, HLA-DRB1, HMGB1, HNRNPA0, HNRNPAB, HNRNPC, HNRNPF, HNRNPH3, HNRNPK, HNRNPL, HNRNPM, HNRNPR, HOXA10, HS3ST1, HSF1, HSPA9, HTR2A, IARS1, ICAM3, IFIT3, IGDCC4, IL15RA, IL1R1, IL1R2, IL2RG, ILF2, ILF3, IMPDH1, INO80, INO80D, INTS11, IQCH, IQGAP1, IRF1, ITCH, ITGB2, ITGB8, ITPRID2, IVD, JAK1, JDP2, KANSL3, KAT2B, KAT6B, KBTBD3, KCNK10, KCTD4, KCTD5, KDM5B, KHDC4, KHDRBS3, KHSRP, KIF18B, KIFC2, KLC1, KLF10, KLHDC10, KLHL31, KLHL8, KMT2C, KMT5B, LAMTOR1, LAMTOR2, LASP1, LDB1, LDLR, LETM1, LIMCH1, LINGO1, LMBR1, LMBRD1, LNPEP, LONRF1, LPCAT4, LPP, LRBA, LRG1, LRP1, LRP2, LSM10, LTB, LYPLA1, MACF1, MACROH2A1, MAD2L2, MAEA, MAEL, MAML3, MAP2K2, MAP4K3, MAP4K5, MAPK10, MAPK14, MAPRE1, MARCHF6, MAX, MBD1, MBD2, MBNL2, MBTD1, MBTPS1, MCF2L2, MCM3, MDP1, MECOM, MED24, METTL22, MEX3C, MGAT4A, MLH3, MLXIPL, MMP9, MOB1A, MPC1, MRPL16, MRPL28, MRPL32, MRPL44, MRPL9, MRRF, MSMO1, MTBP, MTHFD1, MTHFR, MTHFS, MTIF2, MTIF3, MVD, MVP, MYC, N4BP1, N4BP2, NABP2, NADSYN1, NAP1L1, NARS2, NAXD, NBN, NCALD, NCAPH2, NCOA6, NCOR1, NDUFB4, NDUFS1, NDUFS3, NDUFS6, NDUFV1, NFS1, NGLY1, NHEJ1, NIPBL, NLRP9, NME7, NMI, NOS1AP, NPM1, NQO1, NR1I2, NR2C1, NR2C2, NR4A3, NRBF2, NSMAF, NTF3, NUCLEOLIN, NUDC, NUDT12, NUDT21, NUFIP2, NUP205, NUP42, NUP54, NUP85, NVL, OBSL1, ODAD3, OGFOD1, OGFOD2, OGFRL1, OMA1, OPRD1, OR14A16, OR1J2, OR6A2, ORMDL1, P2RY1, P3H1, PAIP2, PAN3, PARP16, PARP2, PARP4, PARS2, PBX4, PC, PCDH1, PCDHB15, PCDHB7, PCGF5, PCID2, PCK1, PDIA6, PDLIM5, PEBP1, PFDN5, PGLYRP2, PGS1, PHF11, PHF12, PHF19, PHIP, PIAS3, PIGH, PIGZ, PIK3CB, PILRB, PIP4K2B, PITPNC1, PKHD1L1, PLAUR, PLCB1, PLD3, PLEKHB1, PLEKHF1, PLEKHG3, PLG, PLPBP, PLPP1, PLPPR5, PMPCA, PNN, PODXL, POLG, POLR1A, POLR2B, POLR2E, POLR2F, POP5, PPARA, PPID, PPIL2, PPIL4, PPM1K, PPME1, PPP1R12B, PPP1R15B, PPP1R9A, PPP2R2A, PPP4R3B, PPP6C, PRAG1, PRDM16, PRDM2, PRDX6, PRELID3B, PRKAR1A, PRKAR2A, PRKDC, PRMT7, PRPF38B, PRPF40A, PRR12, PRR13, PRR5, PRRC2A, PRRC2C, PSAP, PSENEN, PSMA5, PSMB4, PSMB8, PSMC2, PSMC5, PSPH, PTAR1, PTEN, PTP4A1, PTPN13, PTPN23, PTPRD, PTPRT, PTPRU, PTTG1, PUS10, PUS7, PWP1, PXK, PXN, PYM1, QDPR, QKI, QPCT, QPCTL, QTMAN, QTRT1, RAB11B, RAB11FIP2, RABAC1, RABGAP1L, RAD23B, RAD52, RAE1, RAF1, RALGAPB, RAP1GDS1, RAPGEF1, RARG, RASAL3, RASGRP1, RASSF1, RASSF8, RBAK, RBBP6, RBFOX1, RBM15B, RBM22, RBM33, RBM39, RBM5, RBSN, RELN, RETN, REXO1, RFFL, RFXANK, RGL2, RGS1, RGS14, RGS6, RHOQ, RHOT2, RIC1, RIC8A, RIN3, RIOK1, RIT1, RLIG1, RMDN3, RNASE6, RNASET2, RNF139, RNF169, RNF185, RNF220, RPIA, RPL11, RPL12, RPL22, RPL26, RPL27A, RPL41, RPS15, RPS2, RPS6KB1, RRAS2, RSL24D1, RTRAF, RTTN, RYK, SALL1, SBF2, SCAI, SCFD1, SCNM1, SDCCAG8, SEC22B, SEC23B, SEC63, SELENOI, SELENON, SEMA6A, SENP2, SEPTIN1, SEPTIN9, SERGEF, SERPINF1, SERPINF2, SESN2, SETD1B, SETD2, SETD5, SETMAR, SEZ6, SF3B2, SF3B3, SFXN4, SH3BP4, SHANK1, SIKE1, SIN3B, SKA3, SKIDA1, SLC10A7, SLC11A2, SLC12A2, SLC12A6, SLC25A36, SLC25A46, SLC26A1, SLC30A9, SLC32A1, SLC38A2, SLC39A7, SLC4A7, SLC66A1, SLC6A19, SLC9A1, SLF2, SLMAP, SLTM, SLX4IP, SMARCC2, SMARCD1, SMARCD2, SMC6, SNAP23, SNED1, SNRK, SNTB1, SNX19, SNX2, SNX20, SNX27, SNX5, SNX8, SP100, SPATS2L, SPG21, SPIDR, SPRY1, SPSB4, SRF, SRSF10, SRSF5, SSR2, STAG1, STARD3, STARD4, STAT5A, STAT6, STIM1, STK11IP, STK38L, STYX, SUB1, SUDS3, SUN1, SUPT7L, SYNE1, SYVN1, TAL1, TASOR, TBC1D20, TENT2, TEPSIN, TERF2, TET2, TFAP2B, TFDP2, TGFA, TGFBR2, TGFBR3, TGFBRAP1, TGIF1, THBS3, THOC1, THOC5, THRAP3, TIMM44, TIRAP, TK2, TKT, TLE2, TLE3, TLE5, TMCC1, TMED4, TMED5, TMEM120A, TMEM168, TMEM170A, TMEM183A, TMEM214, TMEM222, TMEM260, TMEM52, TMEM59, TMEM63A, TMOD2, TNFAIP8, TNFSF10, TNKS2, TNRC6A, TNRC6C, TOMM70, TOPBP1, TPM4, TPX2, TRAK2, TRAM1, TRAPPC10, TRAPPC9, TRIM24, TRIM26, TRIM45, TRIM50, TRIO, TRMT10B, TRMT6, TROAP, TRRAP, TSC22D4, TSLIG2, TSPAN14, TSPAN5, TTBK2, TTC14, TTC17, TTC23, TTLL5, TTPA, TUBGCP2, TUT1, TWF2, TXNDC12, TYW2, U2SURP, UBA3, UBA52, UBAC2, UBALD2, UBE2D3, UBE2H, UBE2K, UBE2M, UBE2Q1, UBE2W, UBE4A, UBFD1, UBIAD1, UBR1, UCK1, UHMK1, ULK3, UNKL, UPF3A, UQCRH, USO1, USP24, USP28, USP42, USP8, VAV1, VCL, VCPIP1, VCPKMT, VPS11, VPS13B, VPS28, VPS36, VPS37B, VPS54, VRK2, WAC, WDR26, WDR4, WDR43, WDR45B, WDR70, WDR77, WNK1, XAB2, XPC, XPNPEP1, XPNPEP3, XPO4, XPO5, XRCC2, XYLT1, YJU2B, YTHDC1, YTHDF1, YWHAZ, ZBTB10, ZBTB17, ZBTB20, ZBTB24, ZBTB34, ZBTB41, ZBTB48, ZBTB7B, ZC3H18, ZDHHC6, ZFAND2B, ZFAND5, ZFAT, ZFP91, ZNF160, ZNF248, ZNF253, ZNF346, ZNF365, ZNF407, ZNF587, ZNF598, ZNF668, ZNF700, ZNF714, ZNF746, ZNF771, ZNF780B, ZNF790, ZNF808, ZNF827, ZNRF1, ZPBP, ZRANB1, ZUP1, ZXDC, ZZEF1

Column: 41591_2025_3887_MOESM2_ESM.xlsx-Supplementary_Data_10-feature
Genes (608): AACS, AARS1, ABCB1, ABI3, ACADM, ACKR2, ACTR2, ACYP2, ADGRA1, ADGRV1, ADK, AGTR1, AHCYL1, AHNAK, AHR, AKR1B1, AMPD3, ANGPT1, ANKRD37, ANXA1, ANXA2, ANXA3, AP3B1, APOBEC3G, AQP3, ARHGAP24, ARHGEF1, ARHGEF5, ARL4A, ARPC5, ARRDC4, ARSI, ARV1, ASB2, ATF1, ATF3, ATF7IP2, ATG10, ATG2B, ATP2B1, ATP8B4, B9D2, BABAM2, BAG2, BCAR1, BCAT1, BID, BLOC1S5, BPNT1, C14orf119, C1R, C3AR1, C8orf48, CA4, CACNA2D1, CALB2, CAMKK1, CAPG, CARD11, CASP8AP2, CCDC85C, CCNL1, CCR2, CCR5, CCT8, CD300LB, CD38, CD3G, CD79B, CD86, CDA, CDC42EP4, CDK6, CDYL2, CEBPB, CEP83, CFAP20, CFAP210, CFL2, CGNL1, CHCHD10, CHPF2, CHST13, CHUK, CLC, CLK1, CLVS2, CNOT2, COL4A1, COPB2, CORO1A, CPSF2, CREB5, CRISPLD1, CRK, CRY2, CSF1, CSF1R, CSRNP1, CTDP1, CTNNB1, CTNND1, CTSL, CWC25, CX3CR1, CXCL8, CYB5B, DAXX, DBF4, DCAF12, DCAF7, DDI2, DDX21, DDX47, DENND2D, DHPS, DNA2, DNAH8, DNAJC5, DNAJC8, DNASE1, DOK1, DPP8, DPYS, DSE, DUSP1, DUSP29, DUSP6, DUSP8, DYRK1A, EAF1, EAPP, ECHDC1, EDF1, EGFLAM, EGLN1, EIF4G1, ELL2, ELP1, EMC1, EMP1, ENC1, ENG, EOMES, EPB41L3, ERBB4, ERGIC1, ETF1, EVI2B, EXT1, EYA4, F2R, FAAP20, FAM117A, FAM20C, FAM241A, FAM24A, FANCG, FASLG, FBH1, FBLN7, FBN2, FBXO38, FCMR, FCRL5, FGD3, FGF20, FGL2, FIGN, FNBP1, FOSB, FOSL1, FOXI2, FOXJ3, FOXK1, FSTL5, GABPB2, GALNT13, GAS2L1, GCNT7, GEN1, GID4, GIMAP1, GIMAP4, GIMAP5, GIMAP6, GIMAP7, GIMAP8, GIN1, GLT8D1, GMFG, GNMT, GOLGA5, GOLPH3, GPANK1, GPN3, GPR12, GPR132, GPR161, GRHL2, GRID2, GRID2IP, GRIK4, GRK2, GTF2E1, HACL2, HAS3, HBEGF, HCLS1, HEATR3, HERPUD2, HIKESHI, HPF1, HPS3, HS1BP3, HSPA1A, HTR2A, IARS1, ID1, IDH1, IFFO2, IFIT3, IFT20, IKBIP, IL15, IL16, IL1RAP, IL20RA, IL2RA, IL7R, ING4, INPP4B, INPPL1, INSIG2, IPCEF1, IRAK2, IRF2, IRF6, ISM1, ITPRIP, JADE1, JAG1, JARID2, JPT2, JRKL, JUND, KCNMA1, KCTD21, KIF1C, KIF27, KIF2A, KLF10, KLF4, KLF6, KLHL6, KLRD1, KPNA2, L3MBTL3, LAIR1, LARGE1, LAT, LBH, LDLR, LDLRAD3, LEPR, LETM1, LFNG, LMAN2L, LMNA, LOC102724428, LPAR6, LRIF1, LRP2, LRRC8B, LRRC8D, LSP1, MACF1, MAD1L1, MAEA, MAEL, MAFF, MAGEF1, MAL2, MANF, MAP2K1, MAP3K13, MAP4K5, MAP9, MAPK8IP1, MAT2B, MATR3, MAX, MBP, MCEMP1, MCL1, MDGA2, MEF2C, METTL22, MIB1, MIPOL1, MITD1, MKKS, MLF1, MMP7, MNDA, MPDZ, MPL, MPZL2, MRPL28, MRPS35, MRPS6, MRRF, MSR1, MSX2, MTHFD1, MTNAP1, MVK, MYADM, MYCBPAP, MYCL, MYO1D, N4BP3, NAB2, NADK, NCEH1, NCOR2, NCS1, NDUFA8, NDUFV2, NEDD4L, NELFA, NFIL3, NFYA, NID1, NIPAL4, NKX3-2, NKX6-2, NOG, NOS1, NR4A2, NR4A3, NR6A1, NRIP3, NSMAF, NT5DC3, NUDCD1, NUMB, OBI1, OGDH, OGFR, OLR1, OPCML, OR2W3, OR6N1, OSBP2, OSBPL10, OSTF1, PACS2, PAG1, PAGR1, PALD1, PALLD, PANK4, PARP1, PARVB, PAX6, PCDHAC2, PCDHB15, PCMT1, PCSK4, PCTP, PDE4DIP, PDHX, PDLIM3, PDZRN4, PELI1, PER1, PFKFB2, PHF23, PHLPP1, PHYHIPL, PIEZO1, PIGU, PIGZ, PIK3AP1, PIWIL1, PKD2, PLEKHF1, PMEPA1, PNO1, POLH, POLR1F, POLR2F, POSTN, PPID, PPP1R10, PPP1R15A, PPP1R2, PPP2R5A, PREB, PRIMPOL, PRKCI, PRKRA, PRXL2C, PSAT1, PSMC2, PSPC1, PSTK, PTGER2, PTGFR, PTPRG, PTPRN2, PUS7, PZP, QNG1, QPCTL, R3HDM1, RAB10, RAB11FIP1, RAB32, RAB40B, RAD51D, RALA, RALBP1, RANGAP1, RAP1A, RASSF1, RASSF2, RASSF3, RBP7, RELL1, RETREG1, RGCC, RGS10, RGS3, RIGI, RIPOR3, RNF111, RNF135, RNF169, RNF180, RNF38, RNF5, ROPN1L, ROR2, RPS15, RRAD, RRAS2, RRP12, RRP1B, RUNX3, S100A11, S100A12, S100A8, S100A9, SALL1, SAMD9, SAXO5, SBDS, SCIMP, SCOC, SDE2, SDK1, SEC22B, SEC63, SELPLG, SEMA6B, SERTAD2, SFT2D2, SH2D1B, SH3GL2, SIAH3, SKA2, SKI, SLA2, SLAMF6, SLAMF7, SLC12A7, SLC25A20, SLC25A33, SLC25A37, SLC25A40, SLC30A1, SLC38A2, SLC43A1, SLC5A6, SLC7A1, SLCO4A1, SLFN5, SLIT3, SLITRK5, SLX4IP, SMCO4, SMURF2, SMYD3, SNCA, SNED1, SOCS3, SORCS2, SPAG1, SPATA2, SPIB, SPN, SPSB1, STAT5B, STEAP4, STK4, STX6, SYNGAP1, SYNPO2L, TAF13, TAMALIN, TBXAS1, TCL1A, TFAP2C, TGM2, THRB, TIA1, TIMP2, TIPARP, TJP1, TK2, TLR4, TMEM204, TMEM52, TMEM61, TMEM68, TMSB10, TNFAIP2, TNFRSF12A, TNFRSF1A, TNFRSF1B, TNFRSF8, TNFSF14, TOMM40L, TP53INP2, TREM1, TRIAP1, TRIB1, TRIM68, TRIO, TRIP11, TRPC1, TSHZ1, TTC33, TTC9C, TUBA1A, TUBB2A, TUBB6, TULP3, TWF2, TWIST1, UACA, UBE2V2, UBL3, UFL1, UGDH, USP49, UTRN, VASN, VAV1, VCPIP1, VPS37B, WDR45B, WNT5A, WWOX, WWP2, XAF1, XKR7, XXYLT1, XYLT1, YIPF4, YPEL5, ZBP1, ZBTB10, ZBTB4, ZBTB6, ZFHX3, ZFP30, ZFPM1, ZHX2, ZKSCAN4, ZNF14, ZNF146, ZNF189, ZNF197, ZNF225, ZNF226, ZNF234, ZNF28, ZNF322, ZNF394, ZNF420, ZNF441, ZNF45, ZNF471, ZNF503, ZNF594, ZNF623, ZNF668, ZNF697, ZNF721, ZNF771, ZNF792, ZNF804A, ZSCAN18, ZSCAN22, ZSWIM6
